Paper: PMC10558751
Gene lists read by software from the paper's tables and supplementary files (Rummagene). Names were converted to human gene symbols, whatever the organism studied; row order is not kept.

Column: BLOODA_ADV-2023-010412-mmc2.xlsx-Supp_Table_14-Unnamed_9
Caption: Supplemental Tables
Genes (16): ASXL3 BIRC6 BTG2 CD58 DNMT3A GNA13 JAK3 KMT2C KMT2D MAP2K1 NF1 PLCG1 RHOA STAT3 TET2 VAV1
